Paper: PMC5990361
Source: Rummagene, which extracts columns of genes from supplementary tables. Genes are given as human symbols even where the study used another organism, and not in the table's order.

Column: elife-32638-fig2-data4.xlsx-NAD-Snifit_NADP-Wavel_nm; elife-32638-app1-fig1-data9.xlsx-SPR-EGFP-p30-SNAP_NADP-Titration_of_SPR_WT_-EGFP-p30-SNAP_with_NADP; elife-32638-app1-fig1-data2.xlsx-pH_7_0-Titrations_of_NAD-Snifit_with_NAD_pH_7_0_25_C; elife-32638-fig2-data5.xlsx-NADP_control-Titration_of_NADP-Snifit_with_NADP; elife-32638-fig2-data5.xlsx-GTP-Titration_of_NADP-Snifit_with_NADP_and_a_fixed_concentration_of_1_mM_GTP; and 7 more
Genes (13): TWF1, F5, C6orf47, GPANK1, ACKR2, C5, ARHGEF15, C4A, C6, ATP5PF, HMX1, CLIC1, MAB21L3
